Paper: PMC8129531 (part 4 of 4)
Source: Rummagene, which extracts columns of genes from supplementary tables. Genes are given as human symbols even where the study used another organism, and not in the table's order.

Column: Table_1.xlsx-Fibrocytes-HGNC_ID
Caption: clusters, which are defined by the correlative co-expression of a list of marker genes (**Supplementary Table 1**)  Click here for additional data file
Genes (328): A2ML1, ABCA12, ABCB1, ABCC1, ABTB2, ACOD1, ADGRF1, AHCY, AKAP9, AKT1, ANTXR1, ANXA1, ANXA3, ANXA6, APOC1, APOE, APOLD1, APP, ARGLU1, ARHGAP35, ARRDC3, ARSI, ATP11C, ATP1B1, ATP8B1, BCL2L14, BHMT, BIRC2, BLTP1, C17orf67, CALM3, CALU, CASP6, CASZ1, CCDC186, CCL19, CCN4, CCND1, CD40, CD74, CDH1, CELF2, CFL1, CGNL1, CHAD, CHPF2, CHSY3, CIRBP, CLDN4, CLEC3A, CLIC1, CLSTN1, CNMD, COL11A1, COL11A2, COL12A1, COL22A1, COL27A1, COL2A1, COL4A1, COL6A6, COL8A2, COL9A1, COL9A2, COL9A3, CSPG4, CST3, CTSH, CUX1, CYBA, CYLD, DDX5, DENND4C, DIAPH1, DLG1, DLX5, DSG2, DSP, EEF1A1, EEF1B2, EFNA2, EFNA5, ELF3, EMILIN1, EMILIN3, EPAS1, EPCAM, EPPK1, EPS8L1, EPS8L2, ERLIN1, ESRP1, ETNK1, EVPL, EZR, F11R, F3, FABP2, FBXO8, FGFBP2, FGFR2, FKBP10, FMNL1, FNDC3B, FOXC1, FRMD4A, FRZB, FSTL1, FTH1, FXYD3, FXYD6, GATA2, GATD3, GBP1, GCM2, GFPT1, GFPT2, GLUD1, GMPS, GPATCH8, GPT, GRHL1, GSAP, GYG1, HAPLN1, HAS3, HECTD2, HELZ2, HIVEP3, HLA-DQA1, HLA-DQB1, HSD17B12, HTRA1, HTRA3, HYAL2, ID1, ILDR1, ITIH3, ITM2B, KCTD1, KLF15, KLF4, KRT14, KRT18, KRT8, LDLR, LIPH, LMO7, LOXL2, LOXL4, LRIG3, LRP1, MACF1, MAGI1, MAN2A1, MAP1A, MAP1S, MATN1, MBNL2, MEF2C, MELTF, MID1IP1, MKNK2, MMP14, MMP2, MOB2, MR1, MSI2, MSN, MXRA8, MYO9B, NACA2, NAV1, NCAN, NECTIN2, NEURL1, NFKBIZ, NQO1, NUAK1, NUPR1, OGT, OSTF1, OTOS, PAPSS2, PCOLCE2, PGAP1, PIK3R1, PINLYP, PITPNC1, PKN2, PLA2G10, PLOD2, PPARGC1B, PPIB, PPP1R1B, PRKCH, PRKD3, PRSS27, PRSS33, PTGDS, PTP4A2, PTPN22, PTTG1IP, RAB11FIP3, RAB3GAP1, RALGAPA1, RBMS1, RECK, RGL2, RHAG, RHBG, RHCG, RNH1, RPL10A, RPL11, RPL12, RPL13, RPL13A, RPL14, RPL15, RPL17, RPL18, RPL19, RPL22, RPL23, RPL24, RPL26, RPL27, RPL27A, RPL28, RPL31, RPL32, RPL34, RPL35, RPL36, RPL36A, RPL37, RPL37A, RPL38, RPL39, RPL4, RPL5, RPL7, RPL7A, RPLP0, RPLP1, RPLP2, RPS10, RPS11, RPS12, RPS13, RPS14, RPS15, RPS15A, RPS16, RPS17, RPS18, RPS19, RPS2, RPS20, RPS21, RPS23, RPS24, RPS25, RPS26, RPS27, RPS27A, RPS28, RPS4X, RPS7, RPS8, RPSA, RRBP1, SAT1, SCEL, SDC2, SELENOP, SEMA4F, SERPINH1, SESN1, SGK2, SHOX, SIK1, SLC20A1, SLC25A22, SLC35A3, SLC6A6, SLC6A7, SLCO2B1, SLK, SNORC, SNRNP70, SORL1, SOX5, SOX8, SOX9, SPARC, SPINT2, SREK1, SSR2, ST14, ST8SIA6, SUCO, SYNGR2, TGFBI, TGM2, THRB, TLCD4, TMEM87A, TMPRSS4, TNS1, TP53INP2, TPD52, TPM4, TPT1, TRIM39, TTC39A, TXNIP, UBA52, WFDC3, WNK4, WWP2, XBP1, XYLT1, ZFP36L1, ZG16, ZMYND8, ZSWIM6

Column: Table_1.xlsx-Vascular_Cells_4-HGNC_ID
Caption: clusters, which are defined by the correlative co-expression of a list of marker genes (**Supplementary Table 1**)  Click here for additional data file
Genes (215): ABCA1, ABCA12, ABCB1, ABR, ACE, ACVRL1, ADGRF1, ADGRL4, AFDN, AHNAK, AKAP12, ANGPT2, ANXA1, ANXA13, ANXA3, APOC1, APOE, APOLD1, APP, ARAP3, ARHGAP31, ATP11C, ATP1B1, ATP8B1, BCL2, BNIPL, CALCRL, CALD1, CASP6, CASZ1, CAV1, CAVIN1, CCDC186, CCL19, CCN2, CCND1, CD302, CD40, CD63, CD81, CDH1, CDH5, CFD, CLDN7, CLIC1, COL4A1, COL6A3, CRIP2, CTSB, CTSS, CXADR, DBNL, DLL4, DOCK9, DPYSL3, DSG2, EFNA1, EFNB2, ELF3, EPCAM, EPHB4, EPPK1, EPS8L1, ERG, ESAM, ESRP1, EVPL, EXOC3L1, EZR, F3, FBXO8, FKBP1B, FLI1, FLT1, FMNL1, FMNL3, FSCN1, GATA2, GBP1, GCM2, GFPT2, GPCPD1, GRB10, GRHL1, HBE1, HBZ, HEG1, HEXB, HLA-DQA1, HSPG2, HYAL2, ID1, ILDR1, ITGB1, ITM2B, JAG2, KARS1, KCNN1, KDR, KLF2, KLF6, KRAS, KRT14, KRT8, LDLR, LGMN, LIMCH1, LINGO3, LIPH, LMO2, LMO7, LTBP1, LTBP4, LTC4S, LYVE1, MACF1, MAN1A1, MBNL2, MECOM, MID1IP1, MR1, MSN, MYADM, MYH11, MYL9, MYO1B, MYO1C, MYOF, NEURL1, NFKBIZ, NHSL2, NID1, NOTCH1, NOVA1, NQO1, NRP1, PCDHGC5, PIK3R1, PINLYP, PITPNC1, PKN2, PLPP1, PLPP3, PLXND1, PODXL, PPARGC1B, PRKCH, PRKCI, PRSS27, PRSS33, PTMA, PTPN22, PTPRB, PTPRG, PTTG1IP, QKI, RAB25, RAB31, RBMS3, RECK, RGS3, RGS5, RHAG, RHBG, RHCG, RNH1, SASH1, SCEL, SDC2, SERINC1, SGK1, SGK2, SHE, SKI, SLC25A22, SLC6A6, SLC6A7, SLC9A3, SLCO2B1, SMAD6, SORL1, SPARC, SPINT1, SPNS2, SPTBN1, SPTBN2, SRGN, SSBP2, ST14, SYNE1, SYNPO, TACC1, TAGLN, TBX1, TEAD3, TEK, TFPI2, TFRC, THBS1, THRB, TJP1, TLCD4, TM4SF1, TMEM204, TMEM87A, TMPRSS4, TMSB10, TNS1, TPM4, TRAF4, TRIM39, TTC39A, WWTR1, ZG16, ZMYND8
